Gene lists read by software from the paper's tables and supplementary files (Rummagene). Names were converted to human gene symbols, whatever the organism studied; row order is not kept.

Genes (13): RPS13 RPS15 RPS16 RPS17 RPS18 RPS19 RPS20 RPS21 RPS23 RPS24 RPS25 RPS5 SI
Column: v1.xml-Appendix_1-Search_ID

Paper: PMC3975129
